Gene lists read by software from the paper's tables and supplementary files (Rummagene). Names were converted to human gene symbols, whatever the organism studied; row order is not kept.

Genes (5): APOE BIN1 GBA1 SNCA TMEM175
Column: v1.xml-Table_1-Gene

Paper: PMC13637220
